Source: Rummagene, which extracts columns of genes from supplementary tables. Genes are given as human symbols even where the study used another organism, and not in the table's order.

Genes (193): NR3C1, PPARG, THRA, NR1H2, HIC1, HDAC4, BMI1, ZEB1, RELA, AURKB, NR5A2, SAFB, ING2, BIRC5, RAE1, UBE2I, PIAS1, DAXX, SMC1A, AURKA, XRCC4, STAG1, ZBED1, H4C9, TOP1, VDR, TRIM28, INCENP, UBA2, TP53BP1, HIPK2, H4C5, VHL, H4C8, IKBKE, NUP42, PCNA, H4C6, TPR, TOP2B, BLM, HDAC1, MDM2, SUMO1, DDX17, NUP88, NUP188, CBX5, MTA1, UHRF2, DNMT3A, PHC2, CDKN2A, NR5A1, SP100, CDH1, MBD1, SAE1, NUP35, HERC2, NCOA2, H4C14, HDAC7, POM121, SMC5, DNMT1, RNF168, PARP1, SATB1, MDC1, DNMT3B, NRIP1, NUP93, HDAC9, FOXL2, NUP58, SUZ12, NUP37, NSMCE4A, ESR1, IKBKG, RARA, SMC6, NPM1, SUMO3, EID3, NUP133, NUP50, THRB, TFAP2B, SENP5, NCOR2, CETN2, AR, EP300, NUP98, PHC1, RPA1, NUP214, PHC3, RORA, RAD52, RXRA, CTBP1, RING1, PPARA, NUP107, NSMCE1, H4C1, AAAS, RAN, H4C4, PPARGC1A, NCOA1, NOP58, NR4A2, NFKBIA, H4C11, NR1H3, H4C2, TFAP2A, RWDD3, CBX8, ZBTB35, H4C15, CBX2, NSMCE2, DDX5, NUP205, HNRNPC, NUP85, BRCA1, NOS1, NR1H4, SP3, SEH1L, CBX4, RANBP2, RANGAP1, HDAC6, SMC3, PIAS3, XPO1, TOPORS, H4C12, NUP160, RNF2, SCMH1, TOP2A, SATB2, TRIM27, NSMCE3, NUP155, NUP54, SENP2, NR2C1, PML, HDAC2, PARK7, NUP153, SEC13, NR1I2, ZNF350, H4C3, WRN, PIAS2, NDC1, NR3C2, PCGF2, STAG2, CREBBP, TDG, TFAP2C, HNRNPK, H4C13, NUP62, MRTFA, NUP43, L3MBTL2, CHD3, MITF, PIAS4, SIN3A, CDCA8, XPC, SENP1, NUP210, SUMO2, RAD21, POM121C, PGR, NFKB2, TP53
Column: Table1.xlsx-SUMOlyat_related_genes_in_paper-1_SUMOylation_related_genes
Caption: Click here for additional data file

Genes (28): AURKB, CDH1, NFKB2, NR1H3, THRB, H4C5, BIRC5, PML, PPARGC1A, TFAP2C, CHD3, H4C8, BLM, CDCA8, NOS1, TOP2A, TFAP2B, NR3C2, H4C11, NR4A2, H4C9, VDR, RARA, NR5A2, TFAP2A, CDKN2A, H4C12, PPARA
Column: Table1.xlsx-SUMOlyat_related_genes_in_paper-2_different_expression_SUMOylation_related_genes
Caption: Click here for additional data file

Genes (7): PPARA, CDH1, TOP2A, NR1H3, BIRC5, CDCA8, AURKB
Column: Table1.xlsx-SUMOlyat_related_genes_in_paper-3_Discovery_TCGA_cohort_Univariate_Cox_sigficant_genes
Caption: Click here for additional data file

Genes (5): NR1H3, PPARA, CDH1, AURKB, CDCA8
Column: Table1.xlsx-SUMOlyat_related_genes_in_paper-4_Discovery_TCGA_cohort_Lasso_anlaysis_significant_genes
Caption: Click here for additional data file

Paper: PMC10185777
